Paper: PMC8872195
Source: Rummagene, which extracts columns of genes from supplementary tables. Genes are given as human symbols even where the study used another organism, and not in the table's order.

Column: genes-13-00216.nxml--Primer_Name
Genes (10): CDKN2A, E2F1, EPHB2, ERBB2, GAPDH, KLF8, ONECUT2, RBP2, SIX1, TUFT1
